Gene lists read by software from the paper's tables and supplementary files (Rummagene). Names were converted to human gene symbols, whatever the organism studied; row order is not kept.

Genes (14): CDH2, CTNNA3, DES, DSC2, DSG2, DSP, JUP, LMNA, PKP2, PLN, SCN5A, TGFB3, TMEM43, TTN
Column: genes-15-01234.nxml-Table_1-Gene

Paper: PMC11431300
